Paper: PMC3612034
Source: Rummagene, which extracts columns of genes from supplementary tables. Genes are given as human symbols even where the study used another organism, and not in the table's order.

Column: pone.0059503.s006.xlsx-Munka1-Gene_symbol
Caption: **Table S6**  The complete normalized result of the TaqMan assays. CT values normalized to the housekeeping gene.(XLSX)  Click here for additional data file
Genes (94): ABCB1 ABCG2 ACTB ADA AGR2 AKT1 ANGPT1 ANXA3 AREG ASTN2 AXL B3GNT3 CAST CD9 CDC20 CDH1 CLDN7 CLMN COL3A1 COL5A1 CXCL10 CXCL8 DGCR2 EFNA1 EFNA2 EGFR EPB41L3 EPCAM ERBB2 ERBB3 ESR1 FAT4 FGF1 FGF2 FLNB FOXG1 FURIN FXYD3 FXYD5 GJA1 GJB3 GNG11 GPRC5A HGF IFNG IGF1R ITGB4 KRT18 KRT19 KRT8 LGALS3 LGALS8 LHX2 LSR MCL1 ME1 MET MKI67 MME MPZL2 MTOR NEFH PDGFA PGF PIK3CA PPL PRSS22 PTEN PTGS2 PTK6 RAB17 RAB25 RAB29 RALGDS RHOD RHOF S100A10 S100P SAT1 SECTM1 SIGIRR SLC16A5 SLC2A6 SSPN STK3 TACSTD2 TFAP2C TGFA TIAM1 TMOD3 TP53 TUSC3 VEGFA ZFP36

Column: pone.0059503.s003.xlsx-Munka1-Unnamed_2
Caption: **Table S3**  Significant genes for each agent. (XLSX)  Click here for additional data file
Genes (173): ADIRF AHNAK ALDH1A3 ANPEP ATP2C2 B3GNT3 BCAR3 BHLHE40 C1orf116 CAPN1 CAST CAV2 CBLC CD55 CD9 CDA CDC20 CDH1 CDH3 CDS1 CEACAM1 CEBPD CLDN4 CLDN7 CLMN CNPY2 CST6 CTNND1 CYP2J2 DGCR2 DNAJC15 DSC2 DTX4 EDNRB EFNA1 EHF ELF3 ELL2 EML2 EMP2 EPAS1 EPHA1 EPS8L2 ERBB3 EREG ESRP1 ESRP2 ETHE1 EVPL EXPH5 FA2H FBP1 FERMT1 FGFBP1 FLNB FOXE1 FUT2 FUT3 FXYD3 FXYD5 FZD5 GALNT12 GALNT3 GJB3 GPRC5A GRAMD2B GRHL2 HERC6 HFE IFITM2 IL20RA ITGA3 ITGA6 ITGB4 ITGB6 JUP KCNN4 KLF5 KRT16 KRT19 KRT7 LACTB2 LAD1 LCN2 LGALS3 LGALS8 LSR LTBP3 LY6E MALL MAOA MATN2 MCTP2 MDFIC MET MICALL1 MMP14 MPZL2 MT1E MT1HL1 MYH14 MYO6 MYOF NDUFB7 NEDD9 OAS1 OPLAH OSR2 OVOL2 P2RY2 PACSIN3 PADI2 PCDH1 PERP PGCKA1 PKP2 PLAAT3 PLBD1 PLEC PLSCR4 PON3 PPARG PPL PPP1R13L PPP2R3A PRSS16 PRSS22 PRSS8 PTGES PTK6 PXN RAB25 RAB38 RHOF S100A10 S100A14 S100P SAT1 SECTM1 SERPINB1 SERPINB5 SLC16A3 SLC16A5 SLPI SORT1 SOWAHC SPDEF SPINT2 SRCAP ST14 ST6GALNAC2 STAP2 STK3 STOM SULT2B1 TACSTD2 TCIM TFAP2C TGFA TINAGL1 TJP3 TMEM40 TMOD3 TNFSF15 TRIB3 TRIM15 TRIM2 TSPAN1 TSPAN15 UGT8 VGLL1 ZBTB38 ZFP36

Column: pone.0059503.s003.xlsx-Munka1-Unnamed_11
Caption: **Table S3**  Significant genes for each agent. (XLSX)  Click here for additional data file
Genes (21): ADA AKR1B1 ASTN2 ATP10D COL5A1 EFS FERMT2 FOSL2 LHX2 LIFR PCLO RAP1GAP2 RIPOR1 SLC2A6 SPEG TCEA2 THBS3 TP53 TUSC3 ZNF467 ZSCAN18

Column: pone.0059503.s003.xlsx-Munka1-Unnamed_20
Caption: **Table S3**  Significant genes for each agent. (XLSX)  Click here for additional data file
Genes (65): ABCC3 ASPH CDC42EP1 CDCP1 CDH1 CDS1 CLDN7 CST6 CYP2J2 DGCR2 DHRS3 DRAM1 ELL2 EPHA1 EPS8L2 ERBB3 FLNB FURIN FXYD5 G6PD GALNT3 GJB3 GPRC5A HLA-E IFITM3 ITGB5 JUP LGALS3 LGALS8 LTBR ME1 MICA MMP14 MT1HL1 MYH14 PCDH1 PKP2 PLBD1 PPL PPP1R13L PRSS23 PRSS8 PTPRG PXN S100A14 SECTM1 SERPINB1 SLC67A1 SORT1 SREBF1 ST14 STAP2 STBD1 STK3 SULT2B1 TACSTD2 TFAP2C TGFA TJP3 TMOD3 TNFRSF21 TPD52L1 TRIM16 TRIP6 ZFP36

Column: pone.0059503.s003.xlsx-Munka1-Unnamed_29
Caption: **Table S3**  Significant genes for each agent. (XLSX)  Click here for additional data file
Genes (35): ADA ADAM12 ADGRL2 AGPAT3 COL6A1 CPED1 CRYZ DIPK1A EPCAM ETV1 EVC FAT4 FKBP14 GALNS GNG11 LRP1 MRC2 MYO5C NRG1 PRAME PRR16 RAB17 RAB29 RAB32 RGS3 SH3BGRL SLC16A2 SLITRK5 SMO SPRY2 SYDE1 TUSC3 VCAN ZEB2 ZNF165

Column: pone.0059503.s003.xlsx-Munka1-Unnamed_38
Caption: **Table S3**  Significant genes for each agent. (XLSX)  Click here for additional data file
Genes (175): ADAP1 ALDH1A3 ANK3 ANXA3 AP1M2 AREG B3GNT3 BAMBI BCL2L1 BSPRY C1orf116 C4BPB CAPN1 CAST CCDC68 CCND1 CD55 CD9 CDC50B CDH1 CDH3 CDS1 CEBPD CLDN4 CLDN7 CLIC5 CLMN COBLL1 CST6 CTDSPL CYB5R2 DENND2D DRAM1 DSG2 DSP EFEMP1 EFNA1 EGR3 ELL2 EMP2 EPCAM EPHA1 EPS8L1 EPS8L2 ERBB3 ERO1A ESRP1 ESRP2 EXPH5 EZR F11R F2RL1 FBXO2 FGFBP1 FLNB FOLR1 FOXA1 FXYD3 GALNT12 GALNT3 GJB3 GLS2 GPRC5A GRAMD2B GRHL2 GSAP GSTT1 HERC6 HLA-G HMGA1 HOOK1 HPGD HPN IER3 IFITM3 IL18 IL20RA IRF7 ITGB4 JUP KLF4 KLF5 KLK6 KRT17 KRT18 KRT19 KRT6B KRT8 LAMP3 LCN2 LGALS3 LGALS8 LLGL2 LSR LTBP3 LTBR LY6E MET MICALL1 MISP MMP14 MPZL2 MSLN MST1R MT1E MT1H MT1HL1 MT1X MT2A MYH14 MYO5C MYO6 NDUFB7 NUDT4 OCLN OLR1 OVOL2 PACSIN3 PCDH1 PCSK6 PERP PHACTR2 PHLDA1 PKP2 PKP3 PLLP PPARG PPL PRKCH PRSS16 PXN RAB17 RAB38 RBM47 RHOD RHOF S100A10 S100A14 SAT1 SCNN1A SECTM1 SERPINB1 SFN SH2D3A SH3YL1 SIGIRR SLC16A3 SLC16A5 SLC1A1 SLC27A2 SLC29A2 SMAGP SPINT2 SRCAP SSH3 ST14 STAP2 STX3 SULT2B1 TACSTD2 TFAP2C TGFA TGM2 TINAGL1 TJP3 TMOD3 TMPRSS3 TNFRSF12A TNNC1 TPD52L1 YAP1 ZBTB38 ZFP36 ZNF165 ZNF185

Column: pone.0059503.s002.xlsx-Munka2-Gene_Symbol
Caption: **Table S2**  List of the genes selected for qRT-PCR validation. (XLSX)  Click here for additional data file
Genes (90): ABCB1 ADA AGR2 ANGPT1 ANXA3 AREG ASTN2 AXL B3GNT3 BCR CAST CD9 CDC20 CDH1 CLDN7 CLMN COL3A1 COL5A1 CXCL8 DGCR2 EFNA1 EFNA2 EGFR EPB41L3 EPCAM ERBB3 ESR1 FAT4 FGF1 FLNB FOXG1 FURIN FXYD3 FXYD5 GJA1 GJB3 GNG11 GPRC5A HEPH HGF IFNG IGF1R ITGB4 KRAS KRT18 KRT19 KRT8 LGALS3 LGALS8 LHX2 LSR MCL1 ME1 MET MKI67 MME MPZL2 MT-CO2 MTOR NEFH PDGFA PIGF PIK3CA PPL PRSS22 PTEN PTK6 RAB17 RAB25 RAB29 RALGDS RHOD RHOF S100A10 S100P SAT1 SECTM1 SIGIRR SLC16A5 SLC2A6 STK3 TACSTD2 TFAP2C TGFA TIAM1 TMOD3 TP53 TUSC3 VEGFA ZFP36
